Paper: PMC3509336
Gene lists read by software from the paper's tables and supplementary files (Rummagene). Names were converted to human gene symbols, whatever the organism studied; row order is not kept.

Column: ijbsv08p1431.nxml--Gene_symbol
Caption: which are related to cell growth, proliferation, apoptosis, cell cycle regulation, shown in Table **2**  Differentially expressed genes (fold change more than 1.5) between HuVEC and CO-treated HuVECMAP3K12SMAD7SMURF1CDKN2ACDK8HDAC8SHC1RFC3RASA2TNFRSF4TRAF3CASP3BNIP1
Genes (12): CDKN2A, SMAD7, BNIP1, HDAC8, RASA2, SHC1, MAP3K12, RFC3, CASP3, CDK8, TNFRSF4, SMURF1
